Paper: PMC10623747
Gene lists read by software from the paper's tables and supplementary files (Rummagene). Names were converted to human gene symbols, whatever the organism studied; row order is not kept.

Column: 12903_2023_3575_MOESM2_ESM.xlsx-S2-Unnamed_2
Caption: was employed to investigate the link between periodontitis and lipid levels. In Supplementary Tables **2**  Supplementary Material 2
Genes (508): RBM6, SAE1, NFATC1, DXO, HLA-DRB5, SUGP1, CHMP4B, NEU1, ABCC8, RPAP1, CC2D2B, DAG1, SPATA31H1, SLC39A8, SLC12A2, ZFP36L1, GAS2, SCYL1, TMEFF2, LST1, OR2H1, CAPN9, TRIM40, PSTPIP2, PSMC2, USP6NL, NCAN, MCOLN2, CENPW, ZNF48, DENND5B, RCCD1, P2RX7, VWA7, DGKB, CDKN2C, FANK1, AGER, TMED10, HDAC9, GPSM3, HLA-DQB2, AMIGO3, ZBTB46, C1QTNF6, RFC5, PMPCB, CNTNAP2, RNF5, KCNQ1, ZFAND5, CCND1, MIER3, PRPF6, EHMT2, CAVIN1, FTO, MARK3, MOV10L1, TAP1, BAZ1B, BTNL2, CHST6, CDKAL1, TCF7L1, ALDH18A1, PCSK2, IGF2BP2, FCRL3, KCNJ11, HPSE2, RNF39, DPY19L4, IL2RB, GCK, BMP8A, BACH2, MARCHF1, GP2, LINGO1, CTSH, RETREG3, ALMS1, EGFL8, ATG16L2, DCUN1D4, SNRPD2, UNC5C, MADD, PROX1, HLA-DMB, PGM1, TRIM26, GTF2IRD2, UBE3C, ATP6V0A1, GNL1, DAND5, NFIA, BABAM2, WWP2, APOE, ACOXL, TRIM39, TCF12, PARP15, ADCY5, PEPD, ERBB3, SKAP2, CLEC16A, EIF2B4, CMIP, AKTIP, NKX6-3, TRIM15, DNAJC2, THADA, TLE1, NXPH1, PTPN2, SLCO6A1, BRD2, BCAR1, TUBG2, HLA-DQB1, PDE4D, ANK1, ABCF1, NTNG1, C1GALT1, FLOT1, PLEKHH3, PRRC2A, SRR, DRC11, ATXN2, SLC24A4, CFDP1, HUNK, SSR1, PSMB8, AP3S2, GCNT1, SORCS1, APOC1, PPP1R18, METAP2, GLRX5, IL2, HHEX, LMO7, MON1A, KRT8, PGBD1, MPV17, PTPRM, E2F3, TSPAN8, BCL2L11, UVSSA, PCBP3, ZNF512, TRIM39-RPP21, PPP1R10, NRG1, ACHE, RBL2, EML2, ABCA12, FGGY, NOB1, POLK, SLX4, PPP2R2C, HLA-DQA2, ATP8A2, GATAD2A, CLEC18A, LTBP3, GIPR, COBL, IFIH1, ABCA4, PCDH15, SKIC2, ITPR3, KLF14, OSBPL10, MX1, PLCG1, ZHX3, CTLA4, PAM, DBX1, PRC1, TRIM31, MTNR1B, VEGFA, VARS2, TCERG1L, HSD17B1, CDC123, NTNG2, KRT18, CALR, MUC22, FAF1, FBRSL1, SEMA5A, WFS1, UBE2E2, IFT172, PANX2, POLR1H, NAPEPLD, ITGA1, MAGI3, SEMA5B, CDKN2B, SLC30A8, ZPLD1, GSDMB, GTF2H4, ZC3H4, ANAPC5, HMG20A, CLIC1, DNMT3A, ETS1, CACNA1C, VARS1, PIM3, NOTCH2, NRBP1, C6orf136, BSN, HMGA2, IP6K1, INS-IGF2, RREB1, TLR1, DDAH2, ZFAND6, TFAP2B, MAGI1, ACVR1C, BAG6, RBMS1, KIF11, SORCS2, ABHD16A, ZFAND3, SENP2, PCSK1, CD226, ADAM30, CUX2, TET3, SNX17, CTTNBP2, GCKR, TAP2, ZNF101, HLA-DRA, CAPSL, OR11A1, SVIP, PLS1, DCDC2C, FNDC4, GABBR1, ACE, ZFP36L2, COBLL1, APIP, PRKD2, PSORS1C1, ZNF341, UBD, SIRPG, ADAD1, PSMD6, HLA-F, HLA-DRB1, ATAT1, MDC1, LPAR3, PBX4, RMI2, RGL4, POU6F2, SPAG16, ITPR2, TUBB, IKZF4, RNF123, HAPLN4, SLCO4C1, PELO, RAB22A, SYCE2, FARSA, SH2B3, GPANK1, PPARG, PEX5L, WIPF2, NRM, KCNK16, PKD2L2, MUC21, SZT2, PRICKLE2, FCHSD2, RORA, EHBP1L1, NCR3, BCL3, PHTF1, ESRP1, TOMM40, GAB3, CCND2, LMAN1L, ANO3, CLEC2D, DHX16, ATP2B1, ZSCAN31, ANKDD1B, HAS2, HIVEP2, LRRN2, PSD3, MAML3, GPN1, PTPN22, ZNF34, LIPC, TNKS, OASL, CDHR4, SSPN, DPYSL5, MACF1, TNF, LPIN2, TENM4, FADS1, NOTCH1, CRTAC1, CAMKV, CACNA1H, INS, EVI5L, GCNT2, C6orf47, CELSR2, ST6GAL1, DNAH2, APOM, NUPR1, TRIM10, MAP7, RAD23A, ITPK1, CTRB1, SIK3, SFTA2, BLTP1, SGSM2, TRMT61A, CATSPERB, MBNL1, GRHL1, FXYD6-FXYD2, AGPAT1, HEYL, LY6G5C, TCF7L2, RGS6, ZNF280D, C6orf15, ARAP1, ATXN7, CTRB2, GABRG3, WHR1, UNC119B, DNASE1, CCHCR1, PBX2, NFAT5, SLC18B1, HNF1A, MLEC, PRRT1, ARPIN-AP3S2, RBM5, ZNRD2, HLA-DMA, PSMC3IP, TM6SF2, MST1R, PPT2, NDUFAF6, PSORS1C2, ANKH, PLEKHH2, NCR3LG1, GCDH, TPRG1, TYK2, GLRX, UBASH3A, C2, NOTCH4, GADD45GIP1, RASGRP1, ZCCHC8, PABPC4, ZFHX3, MAP2K7, SNX7, NEUROG3, VTI1A, RSRC1, TMEM170A, DEFB113, LRFN2, SYK, PAPPA2, CR2, PPM1G, IL2RA, FRK, IL10, PRKCQ, GLIS3, TSBP1, HS6ST1, EHF, BOP1, STEAP1B, MAU2, POC5, CD69, NAA25, ZMIZ1, MAEA, HLA-DOB, CYTIP, MAS1L, PRKCI, VPS26A, IDE, IL7R, NUS1, SLC43A1, DDR1, MSH5, RSPO3, HLA-DQA1, GTF3C2, KCNA2, KLHL42, SPPL3, FBXL13, PEAK1, CERT1, SH3BP4, FSTL4, UMOD, NAGLU, PSMB9, GRP, FSCB, PDHX, SLC26A5, VTA1, PDZRN3, CRTC1, HIGD1C, TRAIP, NQO1, USP44, COASY, LTB, TUBG1, JAZF1, SLC30A3, UBA7, MLX, IL25, ACTN1, HAUS6, MANSC4, CALM2, ABCC1, EFR3B, PDE12, ZNF771, HNF4A, CPSF2, DEFB114, PTPRD, CDSN

Column: 12903_2023_3575_MOESM2_ESM.xlsx-S2-Unnamed_3
Caption: was employed to investigate the link between periodontitis and lipid levels. In Supplementary Tables **2**  Supplementary Material 2
Genes (597): ERBB3, PEX5L, PPP1R18, ATP6V1G2, PDE4D, GSDMB, FGFR3, RSPO3, ANKDD1B, CC2D2B, GCDH, DPYSL5, GPSM1, UMOD, TCF12, CCND1, PPM1G, PAM, LTA, HHEX, FGF4, TSPAN8, MPV17, MAP7, PLCG1, ACVR1C, NQO1, TET3, LY6G5C, HLA-DQB2, ALDH18A1, RBM5, HLA-DMA, HMG20A, DTWD1, EVI5L, SGSM2, TSBP1, ZFP36L2, POLR1H, HSD17B1, BOP1, MAGI1, CHST6, MAU2, CAMKV, HNF1B, CD226, TMED10, SH2B3, ZCCHC8, NFAT5, RBM6, RPAP1, ANK1, CDHR4, KCNK16, UBASH3A, MST1R, TAP1, RNF39, PALM2AKAP2, RBMS1, MLX, NOTCH1, MELTF, WIPF2, RBM17, CALR, MLXIPL, IKZF4, ETS1, CTRB2, ANO3, DEFB114, CTSH, PTPRM, GCNT1, TSPAN3, CLEC2D, PRRC2B, ZFAND5, CENPW, NKX6-3, E2F3, ZNF34, ABCF1, MAEA, HLA-DRA, IL2RB, BAG6, HNF4A, KLHL42, UBD, HLA-DQB3, PSORS1C1, PSMB8, ZBTB46, DNASE1, HLA-DQA2, GTF2IRD2, ZFP57, CYTIP, ST6GAL1, HSPA1B, DAG1, OR5V1, NTNG1, DPY19L4, TEAD1, LSM2, MCOLN2, AKTIP, FKBPL, SCYL1, LPAR3, INS-IGF2, IL7R, MAGI3, LARP6, GPSM3, NCAN, BSN, EHF, C6orf15, CDC123, POLK, MICB, FCRL3, IL2RA, MX1, SDHAF4, TFAP2B, PLS1, ZNF512, TRMT61A, ZPBP2, NOTCH4, IGF2BP2, BACH2, MICA, HEYL, C1GALT1, GTF2I, PBX2, NCR3LG1, GPAT4, COBLL1, C6orf47, UBE3C, CR2, SENP2, DHX16, TCERG1L, DNMT3A, CRTC1, NPS, TNKS, ZNF341, TNF, MLEC, SSPN, PCNX2, AGER, CPSF2, SNRPD2, SUGP1, SLC30A8, MACIR, VARS1, SPATA31H1, GAS2, SLCO6A1, ZSCAN31, DCDC2C, SFTA2, LRFN2, METAP2, C4B, PSMB9, RFC5, TRIM10, ANAPC5, UBA7, SORCS1, SAE1, TCF7L2, SKIC2, FBXL13, WHR1, EHMT2, MIER3, KCNQ1, HLA-B, EGFL8, APOE, PDE12, NRBP1, NOTCH2, NFKBIL1, RALGPS2, GAB3, LPL, DUSP9, KIF11, CTTNBP2, SLC30A3, NRG1, HLA-DQA1, SORCS2, CDKN2B, CDSN, DXO, SNX7, IL25, CUX2, BAZ1B, SIRPG, ZFHX3, CDKAL1, LPIN2, BABAM2, PTPN22, SLC18B1, OASL, DDAH2, PCBP3, GCKR, PLEKHH2, ABCC1, ACP7, ZNRD2, MAS1L, BRD2, COL27A1, ATG16L2, ABCC8, SMARCE1, PCSK1, TUBB, DHX35, AGPAT1, AMIGO3, SEC16B, PSORS1C2, HUNK, SYK, PTPRD, FSCB, EHBP1L1, LMBR1, SEMA5A, ADAD1, HDAC9, ACOXL, OR2H1, ATAT1, GABRG3, POU5F1, TMEFF2, GLRX, PRRC2A, HLA-DMB, ADCY5, TUBG1, PGM1, SEMA5B, TCF19, TUBG2, TYK2, BNIP5, HLA-DPA1, IP6K1, PLEKHH3, IL10, MINDY3, MCCD1, PSD3, ESRP1, LTB, PGBD1, MLN, POC5, TAP2, DACH1, VTI1A, GPANK1, PCDH15, NEU1, ITPK1, BCL2L11, ZC3H4, NAA25, ZNF771, HSPA1L, JAZF1, RSRC1, GPR45, DNAH2, PELO, ARAP1, ZPR1, SRR, IFT172, PPP1R10, KLF14, ARPIN-AP3S2, FADS1, USP6NL, OR11A1, RMI2, ZNF101, PATJ, GCNT2, RNF5, MON1A, NOB1, EFR3B, C1QTNF6, ACTN1, TRIM40, MUC21, ABCA4, CALM2, MBNL1, IL2, FGGY, RBL2, ITPR3, SLC24A4, DEFB110, CAVIN1, GP2, DCUN1D4, NFIA, HPSE2, HNF1A, PRICKLE2, BCAR1, FAF1, CACNA1H, PMPCB, KRT8, COBL, C2, CLEC16A, ALMS1, NEUROG3, SLX4, CATSPERB, SZT2, ZFAND6, TCF7L1, DENND5B, CAPSL, DDR1, ANKRD26, SLC39A8, SIK3, SLCO4C1, PSMC3IP, BLTP1, TNXB, BTNL2, TRIM31, APOM, PDHX, ZMIZ1, OSBPL10, MC4R, GPATCH2, EIF2B4, WWP2, GLIS3, PKD2L2, RETREG3, TLE1, KBTBD8, PSG1, TPRG1, PEAK1, ZNF280D, H3-5, CHMP4B, ABCA12, GCK, GIN1, PABPC4, FANK1, RCCD1, ATF6B, ITGA1, PROX1, C6orf136, PRKD2, IFIH1, SH3BP4, PRPF6, CLIC1, WFS1, RNF123, FGF18, DEUP1, CD69, ATXN7, P2RX7, KRT18, TMEM170A, PBX4, TRIM39-RPP21, RORA, APOB, PPT2, PDZRN3, TRIM15, GRHL1, PARP15, MOV10L1, DNAJC2, ZBTB9, ANKH, CRTAC1, MANSC4, RAD23A, LMO7, NCR3, SYCE2, FAM185A, PSMC2, DAND5, APIP, ZFP36L1, GTF2H4, SKAP2, CFDP1, PPIP5K2, LIPC, ZPLD1, LMAN1L, NRM, CACNA1C, ATP8A2, HAUS6, FSTL4, FITM2, RGS6, MUC22, HSPA1A, PSMD6, VEGFA, GPN1, HIGD1C, ZNF48, LTBP3, HLA-DOA, CCHCR1, NECTIN2, UBE2E2, HLA-DQB1, KCNJ11, HAPLN4, MARK3, PANX2, STEAP1B, SNX17, FBRSL1, TOMM40, HLA-F, NAPEPLD, TRIM26, MACF1, CTRB1, LST1, HLA-C, APOC1, TRIM39, HLA-DOB, HS6ST1, GRP, ARPIN, ACE, SLC26A5, CNTNAP2, CFAP61, VWA7, BMP8A, RREB1, TM6SF2, PRRT1, FRK, CLEC18A, MAML3, BCL3, NAGLU, HIVEP2, PRKCI, PCSK2, ZHX3, MNX1, HMGA2, PRC1, ATP6V0A1, RGL4, ZFAND3, DDX39B, CELSR2, SLC44A4, ITPR2, ATP2B1, HLA-DRB5, UNC5C, MUCL3, LINGO1, STARD10, PEPD, TENM4, DBX1, SLC12A2, GLRX5, ABHD16A, CERT1, FNDC4, CTSC, SMIM43, PTPN2, FXYD6-FXYD2, CDKN2C, AIF1, GTF3C2, HLA-DRB1, VTA1, DEFB113, PSTPIP2, COASY, GNL1, FLOT1, POU6F2, ADAM30, RAB22A, TRAIP, SLC43A1, CMIP, ACHE, SVIP, NTNG2, USP44, SPAG16, NUPR1, CTLA4, FTO, INS, SSR1, DGKB, GIPR, KCNA2, PHTF1, PRKCQ, MAP2K7, PPP2R2C, CCND2, VPS26A, MSH5, GADD45GIP1, LRRN2, CAPN9, UNC119B, GATAD2A, AP3S2, RASGRP1, UVSSA, ATXN2, TLR1, NXPH1, GABBR1, PAPPA2, NUS1, MADD, HAS2, PIM3, NCOA1, NDUFAF6, CHN2, MDC1, THADA, SORBS1, VARS2, DRC11, CYP21A2, FCHSD2, NFATC1, IDE, PPARG, EML2, SPPL3, ERO1B, MTNR1B, FARSA

Column: 12903_2023_3575_MOESM2_ESM.xlsx-S4-Unnamed_2
Caption: was employed to investigate the link between periodontitis and lipid levels. In Supplementary Tables **2**  Supplementary Material 2
Genes (19): GCKR, CADM2, TSPAN5, DYNC2H1, KCNJ10, ALDH2, ADH1B, TMEM82, CCDC63, ADH1C, CDH13, WNT4, ADH5, KLB, CTNNA2, CLEC16A, ARID4A, HECTD4, OAS3

Column: 12903_2023_3575_MOESM2_ESM.xlsx-S4-Unnamed_3
Caption: was employed to investigate the link between periodontitis and lipid levels. In Supplementary Tables **2**  Supplementary Material 2
Genes (21): ADH1C, TMEM82, HECTD4, CADM2, ALDH2, WNT4, CCDC63, SPATA31H1, DYNC2H1, CCDC42, CLEC16A, ADH1B, OAS3, KLB, ARID4A, GCKR, CDH13, TSPAN5, CTNNA2, KCNJ10, ADH5
